Source: Rummagene, which extracts columns of genes from supplementary tables. Genes are given as human symbols even where the study used another organism, and not in the table's order.

Genes (11): CCL2, CDKN2A, COL1A1, CXCL9, IL10, IL6, MMP10, MMP12, STAT3, TIMP1, TP53
Column: mmc1.docx-0-Gene_name

Genes (11): ATP1A1, FGF1, FGF2, HPSE, PTAFR, RORC, SIRT2, SLC5A1, SLC5A2, STAT3, VEGFA
Column: mmc2.docx-0-Gene_symbol

Genes (11): ADORA1, ADORA2A, ADORA3, BCL2A1, CDK1, F7, HSD11B2, HSP90AA1, IL2, MAP2K1, MME
Column: mmc2.docx-0-Gene_symbol_1

Genes (11): ADRA1A, ECE1, EIF4A1, IMPDH1, IMPDH2, MTOR, NQO1, PDE5A, PTGFR, SLC29A1, TYMS
Column: mmc2.docx-0-Gene_symbol_2

Paper: PMC12365551
